Paper: PMC12013851
Gene lists read by software from the paper's tables and supplementary files (Rummagene). Names were converted to human gene symbols, whatever the organism studied; row order is not kept.

Column: mmc1.pdf-0-Ensembl_ID; mmc1.pdf-0-Gene_Symbol
Genes (31): TRIM69, HLA-DRB1, GMFG, HLA-DRA, HLA-E, CISH, LGALS3, HLA-DPB1, LGALS1, TMSB10, MYL12A, GZMK, RPS25, KCTD7, BTN3A3, VIM, RPS24, HLA-DPA1, TMSB4X, B2M, EID3, IL32, RPS27A, CD74, BTN3A1, FCRL3, BTN3A2, TNFSF8, CDH23, PSMB9, SOCS2

Column: mmc1.pdf-1-ENSG00000186088
Genes (33): IL2RA, ITGA4, RPS12, EGLN3, CD226, NPTXR, CD69, TIGIT, GIMAP7, RPS15A, TARBP1, KRT73, DPP4, RPL35A, GBP1, GPA33, DRC2, GZMA, RHOU, CD96, IFITM1, PRMT2, TAP1, LYZ, SAMD3, ITGB1, CCR2, GSDMA, FBXL16, PDE9A, TRIB2, C11orf21, RAB37

Column: mmc1.pdf-1-GSAP
Genes (34): LYZ, GBP1, GIMAP7, EGLN3, NPTXR, CD69, RPS12, GSDMA, CD96, SAMD3, C11orf21, MT-ND3, GPA33, CCR2, RAB37, ITGB1, DPP4, PDE9A, RPL35A, RPS15A, TAP1, PRMT2, GZMA, DRC2, IL2RA, CD226, IFITM1, ITGA4, TIGIT, KRT73, TRIB2, RHOU, TARBP1, FBXL16

Column: mmc1.pdf-2-ENSG00000141753
Genes (33): RPL23, TFDP1, RPL30, MMP28, S100A6, RPL31, THAP12, ATP5PD, TOMM7, PLEKHB1, PTMA, IGSF9B, CAPN2, GPR68, OST4, PSME1, S100A11, NEFL, KRT1, RGL4, CSGALNACT1, SUCLG2, RPL34, SKAP1, ACCS, SLC25A45, MAF, ITGAM, AIF1, SCML4, STN1, RPS29, RPS6

Column: mmc1.pdf-2-IGFBP4
Genes (34): CAPN2, MT-CYB, SLC25A45, MAF, CSGALNACT1, SUCLG2, RPL31, IGSF9B, TOMM7, SKAP1, KRT1, RPL23, STN1, NEFL, AIF1, PTMA, S100A6, RPL30, ATP5PD, PSME1, RPS29, MMP28, PLEKHB1, TFDP1, THAP12, RPL34, OST4, RPS6, GPR68, RGL4, ACCS, ITGAM, SCML4, S100A11

Column: mmc1.pdf-3-ENSG00000198502; mmc1.pdf-3-HLA-DRB5
Genes (34): RPS21, CASP1, OXNAD1, BTG2, PLXDC1, HLA-DQA1, RGCC, GADD45B, GLYCTK, RPS20, EPHX2, DENND2D, PLAAT4, CIITA, ADA2, SCNN1A, GOLGA7B, IGFLR1, SMYD2, RPS23, GSTK1, RNF144A, PTGER2, CD48, LAIR1, GBP2, RPS8, NPM3, SUPT3H, CD52, RPS7, TNFSF12, HLA-DMB, SRSF5

Column: mmc1.pdf-4-ENSG00000102524
Genes (33): SAMD9L, CHI3L1, GABBR1, SNRPD2, CCR5, MRPS21, S100A4, CD8A, MCL1, GIMAP4, TMEM272, NCR3, MS4A1, RPL23A, ATP5F1E, RSRP1, CDC42SE1, TMA7, BIN2, COXFA4, GIMAP2, RPL37, RPS13, LPAR6, FCER1G, DUT, OAS2, RPL21, MEOX1, CD40LG, SLFN13, NELL2, RPL11

Column: mmc1.pdf-4-TNFSF13B
Genes (34): SLFN13, RSRP1, GIMAP2, SNRPD2, RPS13, MEOX1, RPL21, MCL1, OAS2, DUT, CDC42SE1, MS4A1, LPAR6, RPL11, SAMD9L, RPL23A, CCR5, BIN2, FCER1G, CD8A, GIMAP4, TMEM272, COXFA4, NCR3, CD40LG, TMA7, NELL2, ATP5F1E, MRPS21, S100A4, RPL37, MT-ATP8, CHI3L1, GABBR1

Column: mmc1.pdf-5-ENSG00000256043; mmc1.pdf-5-CTSO
Genes (34): VNN2, TUBGCP5, MPRIP, ADTRP, RPS27, CD2, MCM7, MICAL1, APOL3, FYN, ANXA2R, RPL27, TPM2, GZMM, HS3ST3B1, H1-0, TRAF3IP3, ORAI2, SHISAL2A, MORN3, TCEA3, RPS3A, TLR5, CLIC1, MAL, GSTM2, SLFN5, PCED1B, UQCRB, PHF19, FYB1, COA1, DPYD, RPL32

Column: mmc1.pdf-6-ENSG00000154027; mmc1.pdf-6-AK5
Genes (33): TSTD1, CAPG, APOBEC3C, GBP5, TXNIP, P2RX7, PTGDS, IVD, CYBB, IL4R, COTL1, EEF1B2, IL2RG, HVCN1, ACAP1, PTPRJ, ARHGEF6, APOBEC3G, ZMAT1, TSHZ2, PITPNC1, APOBR, SDHAF4, MT2A, CTSS, RPL39, AKR7A2, C5AR2, CARD16, INPP4B, ARMH1, GAS6, MRPS31

Column: mmc1.pdf-7-ENSG00000075142; mmc1.pdf-7-SRI
Genes (34): CYP1A1, PAQR8, RPL38, ZFP36L1, MAML2, LRRN3, GTF3A, CALM1, LITAF, PLP2, HLA-F, SUMF2, ZNF136, VAMP5, CLMB, STMP1, MYL6, PALM2AKAP2, CES4A, HLA-B, NUCB2, SELL, HOPX, PSMB8, SUMO3, RPL12, SMDT1, SLC50A1, RGS10, SUSD4, GZMH, CD3D, TTC12, D2HGDH

Column: mmc1.pdf-8-ENSG00000145982; mmc1.pdf-8-FARS2
Genes (34): TADA3, CAPZB, SEC31B, TNFRSF1B, AGMAT, CCR1, GPNMB, NUCKS1, TRAF1, RBM3, TRABD2A, RINL, TESMIN, IL2RB, SEPTIN1, RNF214, MGMT, COMMD7, XYLT1, XAF1, RFTN1, TC2N, NACA, OTULINL, SRSF7, GRAP2, TMEM254, FAM78A, HOXB2, SP140, HCST, HLA-DQB1, PARK7, CD4

Column: mmc1.pdf-9-ENSG00000160593
Genes (33): DGLUCY, SLC40A1, PDCD4, SVIP, NT5E, PSMG4, NLRC5, ITGAL, SLC25A12, HEMGN, HLA-DOA, GPRASP1, BTG1, H3-3B, MYO1G, ZNF83, CAPN12, NMT2, CNKSR2, RPL4, ATP5ME, RPL10A, GNG2, PCYOX1L, HSD17B8, LAT, CRTAM, RAC2, DSC1, IGFBP3, KCNN4, NEK6, RPL22L1

Column: mmc1.pdf-9-JAML
Genes (34): HEMGN, RPL4, RAC2, PSMG4, NMT2, RPL22L1, LAT, MT-CO3, IGFBP3, NT5E, DGLUCY, PDCD4, ZNF83, SLC25A12, NLRC5, DSC1, PCYOX1L, SVIP, NEK6, KCNN4, CAPN12, GNG2, GPRASP1, RPL10A, BTG1, ITGAL, CNKSR2, HSD17B8, H3-3B, CRTAM, MYO1G, ATP5ME, HLA-DOA, SLC40A1

Column: mmc1.pdf-10-ENSG00000178773; mmc1.pdf-10-CPNE7
Genes (34): ATXN7L3B, RCBTB2, PLEKHJ1, KRT72, TYROBP, NDUFAF2, NSMCE4A, POU2F2, SYNGAP1, ATP5MJ, TMEM204, RORC, PSME2, TAFA1, DACT1, LCP2, TAP2, HLA-A, FMNL3, CD27, MLLT3, ST8SIA4, GIMAP1, OLFM2, ANTXR2, LHPP, JAKMIP2, RPL41, MYLIP, P2RY8, UXT, DCPS, SKIC8, MEI1

Column: mmc1.pdf-11-ENSG00000197756
Genes (33): FAM111A, DDX5, NKG7, GPX7, SEPTIN6, CTDSP1, OSTF1, PPOX, DECR1, SNRNP70, DARS1, NOG, HPGDS, GNLY, MDH2, ACP5, HSP90B1, RIPOR2, PEBP1, SOX8, ARHGAP30, CIRBP, RFLNB, AHNAK, RPL9, DBI, ZMYND8, HMOX2, ETS1, MEGF6, GLIPR2, TTC9, PPIA

Column: mmc1.pdf-11-RPL37A
Genes (34): GLIPR2, PPIA, ARHGAP30, RIPOR2, OSTF1, CIRBP, FAM111A, PPOX, NOG, ZMYND8, NKG7, SNRNP70, RFLNB, MT-ND1, ACP5, MEGF6, AHNAK, HPGDS, PEBP1, SOX8, SEPTIN6, CTDSP1, DARS1, ETS1, DECR1, MDH2, TTC9, HSP90B1, DBI, GNLY, GPX7, RPL9, DDX5, HMOX2

Column: mmc1.pdf-12-ENSG00000172985
Genes (32): NMRK1, CAPNS1, PDE7A, HMGB1, RNF170, TNFRSF25, GCSAM, MINDY1, ARHGDIB, SRSF6, CPQ, TBCD, ZNF641, ZBP1, PECAM1, SLC39A10, EDAR, CD3E, PDIA6, TMIGD2, IRF1, CYB561, HAPLN3, TRAF5, ATP6V0E2, MAD1L1, RSU1, CX3CR1, RAB33A, FLOT1, LUC7L, RRM2

Column: mmc1.pdf-12-SH3RF3
Genes (34): ZNF641, PECAM1, RNF170, ATP6V0E2, CD3E, CAPNS1, GCSAM, CYB561, MT-ATP6, PDIA6, IRF1, CPQ, SLC39A10, MINDY1, TNFRSF25, TMIGD2, MT-ND2, ZBP1, HMGB1, TBCD, TRAF5, RSU1, LUC7L, MAD1L1, NMRK1, CX3CR1, FLOT1, HAPLN3, PDE7A, SRSF6, EDAR, RRM2, RAB33A, ARHGDIB

Column: mmc1.pdf-13-ENSG00000117643
Genes (33): OGDH, TTC39B, CALM2, FAM13A, SEM1, MRFAP1L2, ITGB2, ADAM19, BCL2, TBCA, LBH, PI16, RPL5, PRR5L, MDFIC, CLIC5, RPL36AL, ACSL6, CD300A, TRIM21, TRMT2B, IFIT1, CSTB, TEKTIP1, SPG11, AKAP7, FHIT, OCM, ATM, CIB1, CDC42, BCCIP, NUGGC

Column: mmc1.pdf-13-MAN1C1
Genes (34): PRR5L, ADAM19, TBCA, TRMT2B, PI16, RPL36AL, MDFIC, TRIM21, NUGGC, MRFAP1L2, TTC39B, FAM13A, RPL5, IFIT1, CALM2, ITGB2, SEM1, MT-ND4, ATM, OCM, CDC42, AKAP7, OGDH, SPG11, BCCIP, ACSL6, TEKTIP1, LBH, CIB1, CD300A, FHIT, BCL2, CLIC5, CSTB

Column: mmc1.pdf-14-ENSG00000131370; mmc1.pdf-14-SH3BP5
Genes (34): PTPN18, GP5, C22orf39, LENG8, PNISR, CFL1, GPSM3, LTB4R, PIK3IP1, CRIP2, GIMAP6, TAGLN2, HLA-C, RPL24, CAMK1, IMMP2L, THEM4, CFP, CAMK2G, PATZ1, PLEKHG4, ZNF563, ZNF276, RPL6, LTB, RNASEH2B, MKI67, P2RY11, IL10RA, DMAC1, ATXN10, RBM43, RNASEH2C, SIAE

Column: mmc1.pdf-15-ENSG00000137486; mmc1.pdf-15-ARRB1
Genes (34): RPS6KA5, ATP8A2, NT5DC1, COMMD3, NECAP2, CTSZ, CLN3, OGG1, DCDC1, SORL1, PNP, PDE6B, PTPRC, PTPN13, RHOH, CALM3, TADA2A, FLOT2, CCR7, TUBB, ADGRE1, TRIM14, XTBD1, NLRP1, HPGD, SLAMF7, ZNF512B, MGAT5B, BTN2A1, PCSK5, TMEM258, SYTL3, CRBN, PRKCH

Column: mmc1.pdf-16-ENSG00000278195; mmc1.pdf-16-SSTR3
Genes (34): ARPC2, MLKL, COL18A1, PARP15, EFHC2, TTN, GOLGA7, HSPA5, UBA52, GAL3ST4, TXK, MRFAP1, RPL19, PARP12, CRYL1, NABP1, ARPC3, OAS3, KIAA1671, SMIM19, MTSS1, PSTPIP2, RNF157, FGF9, PDLIM2, CYB561D1, SLA2, SMIM26, CFH, LDOC1, PARP8, CEP55, FAHD2A, ACE

Column: mmc1.pdf-17-ENSG00000100823; mmc1.pdf-17-APEX1
Genes (34): HENMT1, ST3GAL1, FCN1, CXCL8, CCL5, H6PD, QDPR, UBASH3A, PRPF3, CEP85L, AP3M2, PECR, GATA3, VIPR1, WWC3, COL5A3, FAM162A, DDX17, ABCD2, MAGEF1, SERPINB6, RPS11, FST, SAMHD1, FCGBP, BCLAF1, SPN, IQGAP2, UBE2F, VSIG1, ANP32A, DMTN, COL6A2, RBL2

Column: mmc1.pdf-18-ENSG00000139631
Genes (33): PCED1A, DNASE1L1, LRRC32, GDF11, TNFSF10, CAMK2N1, NUP37, E2F3, NLRP3, FAM171A1, ACKR3, SASH3, TIPE2, CD200R1, TIMCC, EDN1, COMMD6, MSL1, S100A10, DHRSX, CTSH, MRPL33, VSIG2, WBP1, RPL7, NDUFS4, DDX46, NDUFS5, FGL2, ING4, RSAD1, LDLRAP1, TRAPPC14

Column: mmc1.pdf-18-CSAD
Genes (34): NLRP3, NUP37, LDLRAP1, TIPE2, DNASE1L1, SASH3, TIMCC, VSIG2, TNFSF10, CTSH, DHRSX, PCED1A, E2F3, MT-ND4L, RSAD1, GDF11, MRPL33, FAM171A1, S100A10, CD200R1, EDN1, TRAPPC14, NDUFS4, WBP1, MSL1, ACKR3, COMMD6, CAMK2N1, NDUFS5, ING4, LRRC32, DDX46, RPL7, FGL2

Column: mmc1.pdf-19-ENSG00000007255; mmc1.pdf-19-TRAPPC6A
Genes (34): PARVG, ATP5F1A, AFF3, SLC9A9, UBL3, NRBP2, CRLF3, CARS2, TKFC, FABP5, BCL11B, BLVRA, PAIP2, NPDC1, SKP1, ADGRG1, TMEM203, RPS6KA1, AIM2, BTLA, LUC7L3, IGIP, DYNLL1, CACNA2D4, MCOLN2, PLGRKT, TBC1D4, IMPACT, JAK3, MRPS33, HNRNPDL, SIT1, RPS18, CNBP

Column: mmc1.pdf-20-ENSG00000204271; mmc1.pdf-20-SPIN3
Genes (26): SH3BGRL, IMP3, H1-2, ARHGAP9, PRF1, ZFYVE28, STAG3, RTP4, LAMP3, SP110, GTF2H5, PIM1, ALDH9A1, ST3GAL5, ARRDC5, PPIE, FUS, CSDE1, EBP, MMAB, SSR2, FBXL17, SRSF8, PLEKHG2, RPS14, EOMES

Column: mmc1.pdf-42-Ensembl_ID; mmc1.pdf-42-Gene_Symbol
Genes (31): ARRDC3, FTL, RAD9A, SLC38A2, HERPUD1, SLC3A2, SLC7A1, HMGN2, KLHL21, SLC5A3, SLC43A2, SLC25A20, CHAC1, PPDPF, ACADVL, CPT1A, IARS1, GCLC, ODC1, PSAT1, MAFG, SLC7A5, MARS1, AARS1, KIF21B, XPO1, HCFC1, NQO1, HMOX1, GABARAPL1, TARS1

Column: mmc1.pdf-43-ENSG00000112715; mmc1.pdf-43-VEGFA
Genes (33): TLR6, TIMM44, MTHFD2, TXNRD1, SQSTM1, CLCN7, PPIF, ZNF442, SLC6A9, ABHD4, MTHFD1L, ARG2, CEBPG, SLC1A5, GPAT3, LBR, DNAJB4, TALDO1, AKR1C3, PRKCB, CHLSN, TFE3, ULBP1, COXFA4L2, EDEM1, ETFDH, GARS1, CTNS, DBN1, PHGDH, TREML2, CARS1, ZNF274

Column: mmc1.pdf-44-ENSG00000133056; mmc1.pdf-44-PIK3C2B
Genes (34): ADM2, FNIP1, LMTK2, GPT2, SYVN1, PDE1B, SLC12A7, HTATIP2, UNK, UNC13B, ZBED3, ATP6V1A, ZNF682, E2F6, CACNB3, PIR, CIAO3, PYCR1, GSR, YARS1, SESN2, ULK1, NOB1, CABYR, SLCO3A1, SLC1A4, CASTOR2, PWWP3A, ELMO1, SNRNP48, ABCB6, BBC3, CREM, ZNF441

Column: mmc1.pdf-45-ENSG00000102032; mmc1.pdf-45-RENBP
Genes (34): GCLM, G6PD, NEU1, RHBDD2, USP31, TBXAS1, AP5Z1, CTNNAL1, PPFIA3, FLCN, METTL4, SIRT2, SLC38A7, DVL3, SPRED2, PFKFB2, CLCN6, ZFP28, ZNF768, KLHL17, EPB41L2, PGM2L1, ITGAV, PRDX1, SAT2, PXN, MARF1, ILRUN, COA7, NCOA7, PGD, PIM3, DDIT3, ACAP3

Column: mmc1.pdf-46-ENSG00000162231; mmc1.pdf-46-NXF1
Genes (34): CAPS2, EPHX1, PPP1R16A, BRD2, HMGXB3, PLXNB1, CDK2, EZR, TAS1R3, TNRC18, USP49, CPNE3, HMGN1, KDM3B, AMDHD2, BRCA2, RCC1, PLEKHF1, AKR1C8, UPF1, RAPGEF2, MAGED2, PYGM, FOXK1, IDS, C17orf107, CLIC4, ALS2, TEX14, UGDH, CCDC142, SLC35A2, STK40, KEAP1

Column: mmc1.pdf-47-ENSG00000108828; mmc1.pdf-47-VAT1
Genes (34): AOC3, CCDC93, CTIF, ATF4, PPP1R15A, TBL1X, FRMD6, TIMELESS, KPNA4, MAST2, LRRC8B, IGF2R, NUP153, RPLP0, SLC16A6, NAPG, PLXNA1, GTF2IRD1, WASF1, RSL24D1, SARS1, ITGA2, PPFIBP1, NPC1, ADNP2, GSTP1, GRN, ZBTB2, H3C6, STK3, NLRP6, BAX, TBC1D22B, VCP

Column: mmc1.pdf-48-ENSG00000100889; mmc1.pdf-48-PCK2
Genes (34): ZNF528, WASHC2C, NADK2, HS1BP3, PTPN23, NDOR1, PKM, ATG2A, ADARB1, ATG4B, NEB, USP22, KNTC1, SRGN, SLC39A7, PPP1R15B, WDR19, SEMA3B, SOS2, NPAT, CDK2AP1, RNF123, RBBP8, GOLGA2, SLC7A11, SHMT2, GADD45A, ST13, NHLH1, PKN3, WASHC2A, INTS7, FAM219A, SYNJ1

Column: mmc1.pdf-49-ENSG00000196498; mmc1.pdf-49-NCOR2
Genes (34): CC2D1A, ZC3H18, CHKA, TUFT1, LRATD2, ANKLE1, UBE2A, GNS, STT3A, SEC24D, LY96, LRIG1, TNPO3, PDLIM7, BACH2, SLC6A6, ZC3HAV1, NARS1, KLHDC4, TRAF7, HCN3, OGA, LEMD3, PSMD3, CARD19, IQCE, GRAMD1B, TNFRSF10D, CPEB4, CXXC1, ARHGAP5, TUBG2, ZNF850, PANK4

Column: mmc1.pdf-50-ENSG00000149115; mmc1.pdf-50-TNKS1BP1
Genes (34): CALY, ZNF213, MROH6, QSER1, ZBTB21, SNX8, SH3TC1, CLIP4, TMEM70, ATXN1, IP6K1, GFPT1, CHPF2, PPARA, RNF115, RREB1, ICOS, POLE, CCDC88B, HES6, NCKAP1, CASC3, CDC42EP4, LETM1, LAMP1, NLN, ZSWIM8, TRIP10, ATP1B3, INPP5J, KCNMB3, FBXW2, ZNF432, ZFP64

Column: mmc1.pdf-51-ENSG00000150756; mmc1.pdf-51-ATPSCKMT
Genes (33): TOP3A, DGKQ, SLC30A5, NCAPH2, PAPOLG, GAPDH, GBA1, RBM23, ACAA2, XPOT, NIPAL1, CD59, FOXRED2, ATXN2L, LARP1, EXTL2, HMGB2, OTUD7B, HUWE1, ZNF90, FGFR4, ANKRD13B, PLOD3, MCOLN1, SETD1B, SMARCA4, CLPTM1, CHD5, CREBRF, NAB2, DLGAP4, GLA, MED13L

Column: mmc1.pdf-52-ENSG00000119041; mmc1.pdf-52-GTF3C3
Genes (34): ARID3A, SF3B4, WDR26, LRRC51, H2BC15, INPP5E, SMARCC2, ITSN1, ADRM1, FKBP4, HIF1A, CYTH3, ZNF844, HECTD4, DONSON, RNF216, FBXO30, UBR4, SIRT6, ATP13A1, CRB3, BNIPL, REEP3, LYSMD1, THEMIS, UBAP2L, MLLT1, ESRRA, PKD1, PLAGL2, PCNX3, HSPH1, CLDN15, SMAP1

Column: mmc1.pdf-53-ENSG00000138646; mmc1.pdf-53-HERC5
Genes (34): PINK1, LRR1, SCPEP1, ZNF142, TMEM140, REC8, DDX39A, ZFP69B, PPP1R10, SPEN, MTSS2, PELO, ZNF281, SAMD4B, H4C8, COL5A2, SZT2, ARIH1, ZNF473, BCL6, AFF4, SMCR8, HS6ST1, PHTF1, TRIM28, NAMPT, LONP1, SF3A2, KCND1, B3GALNT2, MMP15, KATNB1, ZDHHC5, RAB22A

Column: mmc1.pdf-54-ENSG00000070495; mmc1.pdf-54-JMJD6
Genes (32): PSPH, CGN, GPCPD1, RNF139, AAMP, NBEAL2, EPG5, ZBTB6, GPRIN3, CDC42BPG, WDR18, C1orf216, MBOAT7, ZNF567, KLC2, FOXP4, FOXK2, GRIPAP1, SLC39A6, ZNF749, NR4A1, MARVELD2, ZNF805, ACD, PDE5A, DDX51, KIAA0232, ZNF736, SNX33, TTK, TEDC1, EDC4

Column: mmc1.pdf-68-Ensembl_ID; mmc1.pdf-68-Gene_Symbol
Genes (13): ATP5F1C, TXNIP, HSP90AA1, HSP90B1, TMSB10, ARHGDIB, NDUFA12, PDIA3, COPZ1, MANF, TMSB4X, HSPA5, NDUFB4

Column: mmc1.pdf-70-Ensembl_ID; mmc1.pdf-70-Gene_Symbol
Genes (31): FASN, SREBF2, EEIG1, C1orf162, DHCR24, HMGCR, RNF149, SLC25A20, ACAA2, SNX8, CLCN6, ACADVL, RNF145, LPCAT1, SQSTM1, TMEM135, RAB1B, CERT1, RENBP, ETFDH, KLF11, PIM3, LDLR, SNN, UGCG, CLCN7, CPT1A, KCNAB2, ABHD2, B4GALT5, CIC

Column: mmc1.pdf-71-ENSG00000100596; mmc1.pdf-71-SPTLC2
Genes (15): ZMIZ2, KLF10, INSIG1, ERN1, MIB1, AMDHD2, ATXN2L, TMC8, PPDPF, FLCN, PPP1R15A, KDSR, BCL9L, CLCN3, HMGCS1

Column: mmc1.pdf-74-Ensembl_ID; mmc1.pdf-74-Gene_Symbol
Genes (15): SQLE, RNF145, STMN1, TIPARP, LPCAT1, EIF2S3, PRDX6, BTF3, CD96, RALA, DSTN, CCNI, HMGCR, NAP1L1, ARPP19

Column: mmc1.pdf-76-Ensembl_ID; mmc1.pdf-76-Gene_Symbol
Genes (18): ACACA, SREBF1, ACADVL, ACAA2, TNRC18, SCD, C1orf162, HYOU1, CIC, TMEM135, TMC6, COL18A1, ABCG1, LPCAT3, PLEKHG4, SLC25A20, KLF10, CPT1A

Column: mmc1.pdf-87-Unnamed_0; mmc1.pdf-87-verlapping_Genes_EPA_vs_OA
Genes (16): CLCN7, TMSB10, CLCN6, PPDPF, HSP90B1, SQSTM1, PPP1R15A, TMSB4X, RENBP, TXNIP, FLCN, SNX8, ETFDH, PIM3, ARHGDIB, AMDHD2

Column: mmc1.pdf-105-Unnamed_0
Genes (7): HMGCR, CIC, RNF145, C1orf162, KLF10, LPCAT1, TMEM135

Column: mmc1.pdf-105-verlapping_Genes_OA_vs_PA
Genes (7): CIC, LPCAT3, KLF10, TMEM135, C1orf162, RNF145, HMGCR

Column: mmc1.pdf-192-CPT1A_SREBF1
Genes (8): HYOU1, ACAA2, LPCAT3, ACACA, ACADVL, ABCG1, SREBF1, COL18A1
